Paper: PMC10084604
Source: Rummagene, which extracts columns of genes from supplementary tables. Genes are given as human symbols even where the study used another organism, and not in the table's order.

Column: 12870_2023_4188_MOESM1_ESM.xlsx-Table_S1-Unnamed_1; 12870_2023_4188_MOESM2_ESM.xlsx-Table_S1-Unnamed_1
Caption: each human GPI gene with default parameters or OrthoDB (https://www.orthodb.org) using gene name (Table **S1**)  Supplementary Material 1
Genes (27): CLPTM1L DPM2 GPAA1 PGAP1 PGAP2 PGAP3 PGAP4 PIGA PIGB PIGC PIGF PIGG PIGH PIGK PIGL PIGM PIGN PIGO PIGP PIGQ PIGS PIGT PIGU PIGV PIGW PIGX PIGY
